Paper: PMC12137932
Gene lists read by software from the paper's tables and supplementary files (Rummagene). Names were converted to human gene symbols, whatever the organism studied; row order is not kept.

Column: 41598_2025_4401_MOESM11_ESM.xlsx-2_DEPs-DEPs_Identified_Between_Healthy_and_AMI_Groups
Genes (431): SUPT16H TPST1 CTNNB1 REG1A TBC1D4 EIF4ENIF1 COL6A6 ITGA2 ARPC1B ORM2 ADGRB3 ALDH6A1 NID1 RTN4 MMRN1 ERGIC2 MYDGF DNAJB1 HEBP1 AP2A1 SPAG9 NLN HSPH1 NELFA RABGGTB IFIT5 TXN PSME1 MUC1 GSTA1 CTNND1 CCDC6 USP9X CALR NDUFS1 DUT VPS11 KRT17 PLS3 PXDN RPLP2 SAA1 HMGB2 DAP3 RAB11A TAGLN3 C1QA NUFIP2 USP9Y CSNK2A1 CD44 NASP CAV1 NFYC PDK2 TMPRSS12 AKR1C3 UBB NUDT16 COL4A6 PITRM1 FKBP9 AGPS HYOU1 PTX3 PCCA FLNA ACAA1 H2BC12 SMARCA2 HIBADH THOC6 GSTA2 STT3A ENPP2 KRT34 SEPTIN11 NPLOC4 THBS4 ILF3 EZR ATP6V1C1 RPS11 RNF213 UQCRC2 SEC61A2 ATF6 TOM1L1 FTSJ3 ACTN3 MAP1A GGH MYH10 CMTR1 TUBB3 ICAM1 FLOT1 MTARC2 TUBA1B RALGAPA2 LCMT1 RPS16 CDH13 PLXNA4 LAS1L ARPC2 ILF2 ABR TP53BP1 COL5A2 PNLIP A2ML1 VAV3 CS CSNK2B WARS2 ANXA4 GOLGB1 EPB41L2 ICAM2 TM9SF4 ALPL PABPC1 DHRS7 ABHD11 PSMB7 VCPIP1 LSR ATP5F1D UGDH FERMT2 DHPS PLXDC1 RAB24 RAB35 NDUFS2 HLA-F HSPB1 LMNA EIF2S3 MYO1D KLK12 GDI2 TBCEL UBC GM2A PPP4C GAPDHS FNTA ACE2 FGD3 CNN3 DOCK1 TINAGL1 HMGCS2 B4GAT1 HOGA1 DDTL PDLIM1 PDK1 CLPTM1L PF4 ARSH LPCAT1 PALLD AGMAT RPL37A LAMB3 ACOX1 HDGFL3 PSMC5 HNRNPAB MRPL28 ARFIP2 FDFT1 PREP MPHOSPH8 APOC1 LDHA MTTP CTR9 SRPRB PARP4 MTOR COL1A2 UGGT2 CASP8 WDR75 DYNC1H1 CCT2 SRA1 ITGB2 PAPSS1 DDX1 TKT SERPINB12 MACF1 ABHD14B FUBP3 MRPL38 PTPN6 P3H1 RPL24 PPBP MANBA HNF4A ACSL5 SHBG CLTCL1 NDUFB8 UBE2L5 ST14 SPP1 IRF6 PRPF3 PCBP1 SEC61A1 KRT79 CSPG4 GSK3A AP2A2 F13A1 ALCAM MRPS25 RBM12B H2BC13 ARHGAP45 NAXD YWHAG ATE1 GSTM3 KLK7 DDX60 RPRD1B CLTC SERPINA11 PLD1 DDR1 PRB3 RPL31 TXNRD1 VIPAS39 AARS2 MBL2 NIBAN2 HDHD3 CUTA CCS BBOX1 SLIT2 INA ESAM PACSIN2 WASHC2A PDIA3 NUP43 TBL1XR1 VPS35 HLA-A CDSN PCYT1B UBQLN2 REG1B TMEM43 PTER MYLK ASAH1 SCAMP1 HPCAL1 MCM4 PTGR1 NOS3 CRP TPI1 RPL26 RPS27A SF3B1 COL1A1 DAG1 POLG2 ANXA5 DDAH1 PDS5B CSTF1 CRTAP KLK13 GCLM SLC3A2 H2BC5 MPO PNLIPRP2 CTNND2 KRT12 LMAN2L H2BC9 SCRIB ACE ADSL H2BC18 VAMP8 DBI F5 SEZ6 JUP VAT1 RAB1B H2BC4 BICDL2 RNMT CSK PLXNA1 CPA1 TUBA4A RAB9A LOC102724334 MRPL1 PCOLCE SAA2 TPM2 CAPG DLD LAMC1 HNRNPA3 AP2B1 RAC2 HDHD2 UBA52 TTR ADD2 ACSL4 PLA2G7 NONO CAPN5 BTK IQGAP1 ACR RPLP1 KLK1 CES1 CNOT1 DHTKD1 EIF2S3B PYCARD UBE2V1 TAGLN SARS1 POLR2C WASHC2C EIF3M NIBAN1 ATIC DNAJC9 DPYSL2 SEPHS2 TMEM135 COL4A5 ACTR3 TCERG1 SPR CALCOCO2 CALML5 LPCAT4 DNAJC10 PF4V1 PHGDH TSC22D2 MGAT2 PLEK STIM1 PPA1 PRDX2 RBBP7 UBQLN4 H2BC15 PDXDC1 ATRX PROS1 UBE2K H2BC14 ACAA2 C4BPB MRPL37 ISG20 BCL2L15 PHPT1 TTC39B SYNE3 ORM1 ATAT1 SMARCA5 AGO2 GZMM AOC2 ANXA1 RMC1 RPL26L1 SRC SEPTIN2 FN1 DDX41 DIP2B SEC23IP COLEC10 G3BP1 ARSL VARS1 CAMP PDK4 MFAP4 PGM2 MYOF CLIP1 H3-3A CSDE1 GNS WDR3 MAN2A2 DNM1 C1orf198 F11 PCYOX1 PRELP UBE2A GTPBP1 HADHA CD74 IGF1 CTSH STOM RCC1L B3GNT2

Column: 41598_2025_4401_MOESM11_ESM.xlsx-7_Cluster-DEPs-Differentially_Expressed_Proteins_Between_Clusters
Genes (209): FAM120B RPS6KA1 REPIN1 VPS28 RBM4 ENAH CCT7 AP3B1 THOC5 TRMT1L CASC3 POMGNT2 SPCS2 EVI2B ARHGEF37 PAFAH1B3 HSPA13 PSMC1 CCT3 MYL4 CAPNS1 UBE2G1 MNAT1 PLCB1 DPT GLS FUCA1 SPR MRPL44 MT-CO2 TUBA4A MYLK NUCLEOLIN PTBP3 GNL1 MYO9B RHOC H1-2 GPX1 DNAJC13 PLIN2 ASL PABPC1 RENBP ITGA5 CNP ACADS SULT4A1 RNPEP ABLIM1 MMP10 MYO1D SBF1 COPE UNC93B1 OGA RRAS RPLP0 ANGPTL2 OSBPL8 SEC23B ASNS BANF1 RANBP6 PNLIPRP2 ATP5MK ADSL ABHD10 GSPT2 MCAM UQCRC2 GNAI3 TMX4 VSIG4 BHMT2 CFAP20 RECK ITGA2B OPLAH UACA ELAC2 ABCA6 PPIB GNAS PGPEP1 STAP2 SH3GL1 RPL10A OTUB1 HAPLN1 MAPK3 PLBD2 ATPAF2 ELF3 ENPP2 SH3KBP1 DECR1 TEX264 BAG3 POLR1E KYNU F12 DIAPH1 DDAH2 AGO2 MFF COMMD9 RPS6 RNASE2 CDHR2 TTN GPRC5C LRBA DDX54 PARVA CHERP FAAH VPS26C SOD1 VAMP4 ENOPH1 NSD3 MMP9 GSPT1 ARSL RBM4B CYP4F12 PHB1 PHF6 VAPA GMFG PRNP HNRNPH1 SAMD9 SYMPK MMRN1 DNAJC9 GMPS MST1 PTPN11 FHOD1 H1-3 FASTKD5 IGFBP5 COL7A1 CSPG4 SEPTIN1 SUFU ARSH TBC1D13 LAMP1 SLC25A4 GRK3 VASN CMTR1 DUSP3 ARSD KRT80 CAD PRCP REG1B IDUA DHPS CHTOP REG1A ASH2L SUOX RARS1 RPL27A FAM91A1 SREK1 CALHM5 CNTNAP2 VPS37B L1CAM GALK1 RRAS2 EMILIN2 MDN1 DPP4 OPCML TOMM40 AGO4 HSPB1 XRCC6 TSN GATD1 ANK1 LETM1 BCCIP CCDC47 EIF4A1 NUFIP2 DAZAP1 UQCC3 GSS PLCB3 APOF CORO1B AAR2 MAN2B1 RPL19 PFKM AAMP UTRN H1-4 DHRS7 PCIF1 CCDC124

Column: 41598_2025_4401_MOESM11_ESM.xlsx-10_Logistic_regression-Core_Proteins_with_Diagnostic_Potential
Genes (36): RPS27A SPP1 MANBA FUBP3 TXN NFYC ACAA1 DHRS7 PGM2 PRDX2 CCDC6 NONO PSME1 GNS ATF6 TXNRD1 FGD3 TMPRSS12 PLD1 NUDT16 RNMT ORM1 ALCAM CAMP CLTCL1 PDLIM1 HPCAL1 IQGAP1 PCCA CTNNB1 ACTR3 FLOT1 MPO CLTC CALML5 HMGB2

Column: 41598_2025_4401_MOESM11_ESM.xlsx-13_Single_protein_GSEA-GSEA_Results_for_Individual_Core_Proteins
Genes (9): SPP1 CTNNB1 MANBA CAMP FUBP3 ORM1 IQGAP1 CLTC PSME1
